Paper: PMC7979882
Gene lists read by software from the paper's tables and supplementary files (Rummagene). Names were converted to human gene symbols, whatever the organism studied; row order is not kept.

Column: 41419_2021_Article_3584.nxml--Gene_names
Caption: To explore the mechanism of hPER3 regulation of Notch**1**  Partial interaction of protein with hPER3 in Co-IP + MSMYH9PARP1DSPLMNB1MYH10FASNPRKDCPKMVIMTUBBTUBA1B; TUBA4AACTG1HSP90AB1CLTCDHX9HNRNPMEIF4A1ATP5BDYNC1H1
Genes (18): ACTG1 PRKDC DHX9 DSP VIM DYNC1H1 TUBB MYH9 PARP1 PKM MYH10 HSP90AB1 EIF4A1 ATP5F1B FASN CLTC LMNB1 HNRNPM

Column: 41419_2021_3584_MOESM8_ESM.docx-0-Gene_name; 41419_2021_3584_MOESM8_ESM.docx-0-Accession
Caption: For obtaining possible proteins that can interact with hPER**3**  Supplementary Table 3
Genes (21): PPM1G YBX2 SDCBP XRCC4 TACC3 MARCKS BIN2 HNRNPK HSPA5 NUCLEOLIN UNG IL22 IGFBP1 MSI2 ANXA2 LIN28A PRB1 MSI1 CAST EIF4B HSP90AA1
